Paper: PMC10312628
Gene lists read by software from the paper's tables and supplementary files (Rummagene). Names were converted to human gene symbols, whatever the organism studied; row order is not kept.

Column: media-2.tsv--REPORTED_GENE_S
Genes (453): TBX2, PTEN, TBX3, NISCH, SSBP3, SIK3, CACNA1C, CBFA2T3, P4HA2, GNA12, ZRANB1, SLC7A1, HELZ2, IGF2BP3, CHD7, APBA2, NUCKS1, RCN3, THSD7A, EEF1AKMT2, RERE, KLK3, MPG, MIDN, EGLN1, WWP2, ENO1, XYLB, PCMTD1, BRD4, ALDOA, TRAK1, PKP1, ATXN10, TNFRSF1A, LMO7, PACSIN2, CYP26B1, BRD3, BAZ2A, NEK6, CRY2, TRIM71, ARL17A, VDR, ZBTB17, NRIP1, GSTO1, NAV2, VPS37C, INPP5B, HBS1L, ST3GAL1, ZEB2, HOXA3, FBRSL1, R3HDM4, EFNA5, TNRC6B, PRKAR1A, RGS14, MYO9B, KANSL1, EIF3A, TFEB, MARK4, ZNFX1, PIEZO1, TOX3, AKR1A1, CEP68, CHSY1, UBE2L3, HLX, SHC2, FYN, CYCS, BCL2L11, GPCPD1, ZFPM1, TMEM131L, PER2, NFIC, ACSL4, BAIAP2, CTBP2, LFNG, CAPZB, EPAS1, KLF12, LMNA, DIPK1A, LPP, CD2AP, PGS1, BRK1, GRB10, GPAT3, NIBAN1, LCORL, MEF2C, RSPO3, BMP7, NFKBIA, NADK, CUX1, NR3C1, SLC15A4, KLF6, TMEM190, SLC2A1, MAP4K4, TPM1, TRA2B, TBC1D16, ZNF638, MX2, RAB1A, FAM13A, STK24, CELF2, UBASH3B, ST6GAL1, ADGRG6, RHPN2, MACF1, GFI1B, SLC22A3, ARID3A, TCEA3, SH3BP4, CYP2A6, PABPC4, KLF9, TNRC6A, ATAD2B, PPP6R1, INPP5A, KLF14, TMBIM1, CHORDC1, LCOR, USP7, HOXA11, SEMA4C, FOSL2, FGFR2, GNG7, HS3ST3B1, KIAA1614, CTPS1, FOXO3, TMEM120B, ABCA1, IQCJ-SCHIP1, CD34, G3BP1, PRKD2, OLFM1, PDE3A, RHCG, ZC3HAV1, CNPY3, PXYLP1, PAK2, SIAH2, SMOX, EGFR, POGLUT1, HORMAD2, NEDD9, ARHGEF12, CPEB4, PPIF, MAP3K1, LRP1, ICOSLG, INPP5E, RBMS1, FGFR1OP2, FBXL20, CD151, AKAP13, ZFAND2A, PARP12, NINJ1, SYMPK, UBE2O, TGFBI, MTRF1L, NOP14, YES1, TPM2, DGKD, WDR26, DOT1L, RPN1, RAF1, TMEM60, ACYP1, BAG3, LASP1, CLMP, STK25, APLP2, WNT7B, MET, CDK6, SNX13, FOXK1, ACTN1, DYRK1A, ZC3H12C, MACO1, RNF130, KITLG, PXN, SLC34A1, USP3, MGAT1, SPATS2L, AXL, HNF1B, ITPR1, SMAD3, KCNK5, PARP4, PLPP3, PFKP, DOK3, CYP24A1, DNM2, TLE3, IGF2BP1, PRMT2IP, ABCC1, FHL2, SLC25A37, MSL2, DAPP1, BCAS3, ITCH, KLF13, TNS3, CUL4A, SREBF2, EXOC3L2, GBF1, EGLN2, ERGIC1, TRIM26, MSI2, DIP2B, ITGB2, AFAP1, CRIM1, VGLL4, TCF4, ZFP91, BTBD7, IL21R, MTMR3, RNF149, UBE2H, FOXO1, ZMIZ1, CIMIP6, EPS15L1, COL7A1, NXN, B4GALT1, SEC31A, MACROH2A1, TNIP2, SBNO2, CRTC1, HDAC7, SEPTIN9, NQO1, TAOK1, TET2, ADCY3, ZBTB4, CRTC3, ISYNA1, LMX1B, MCM8, HNRNPAB, DLG1, TNFAIP8, SF1, KLF7, UBE2E3, RUNX1, IGF2BP2, FOXP1, SIAH1, SLC12A7, SLC25A24, HSPA4, DLG5, ANK1, NSD2, ZNF460, GXYLT1, JAZF1, ARF1, YWHAG, ZNF462, ATP13A2, ACAP2, U2AF2, SAPCD2, STAT5B, PTPRJ, PRDM6, SLC44A2, CCDC12, MYC, LTK, SPRED2, PPRC1, FEM1B, BDNF, TSPAN14, TKT, APOF, CCND2, PTK2, PLAU, SLC4A2, RAB11B, BZW2, UHRF1, MYH9, TRPS1, TGFBR1, MICAL3, KDM4B, DIAPH1, PRRC2C, RASSF3, AKT1, SCARB2, SH2D3C, MYO10, BARX1, FNDC3B, ZBTB38, CORO7-PAM16, SMURF2, SBF2, PTPN9, CABLES1, PTPN2, IGF1R, ZBTB7A, AFF1, HIP1R, AIMP2, ASIP, GAB2, AKAP8L, MED9, CTSB, NFIX, PAIP1, MEF2D, GDI2, AHRR, NIBAN2, MYBL2, LDLR, NCOA4, IL16, PROX1, PAFAH1B1, DNAJC5, METRNL, FADS3, PPP1R15A, UBAP2, FADS2, HK1, COL4A1, ARHGAP42, MTPN, FLNB, FKBP5, PBX3, ANK2, TRAF3, SH2B3, SERTAD2, ANP32B, GET4, FDFT1, ZFHX3, PRELID3B, MORF4L1, TPRA1, FAAP20, LIN7C, SSBP4, DENND3, PLEC, GALNT2, SPTBN1, NAP1L4, LRP4, SREBF1, SPINT2, RRP1B, KCNH2, NRP1, CMIP, ZMYND8, COX19, DLX5, RUVBL1, PFN1, MAPT, NPRL3, TEAD1, VAPA, TRIM35, DAB2, NHERF1, CSNK1E, GNAI2, F7, IKZF1, AZIN1, RNF126, SERTAD3, ILRUN, ACTN2, IFNGR2, MBNL1, PXMP4, CNOT1, SRGAP1, TOM1, FTO, TET3, EPB41L2, PANK4, TUBB1, BCL2, PLXNA1, CAVIN1, ZNF423, SUMO2

Column: media-2.tsv--MAPPED_GENE
Genes (510): SLC44A2, MYO10, FADS3, SPATS2L, SOX5, TRPS1, CRTC1, CERT1, CREB1, SEC31A, KIAA1614, NASP, PLPP3, PRELID3B, INPP5A, LPP, GNAI2, PACSIN2, ZCCHC24, ACVR2A, PRRC2C, PAIP1, MACO1, STK25, CRY2, TMEM120B, GFI1B, JAK1, MCMBP, ENTPD6, FBRSL1, LFNG, MYO9B, FGD5, MIA2, TNFRSF1A, RAI1, NFIX, MTPN, TEAD1, EEIG1, ARF1, PITX1, RAB1A, NADK, ICOSLG, TBC1D16, ANKRD11, MSI2, ERGIC1, NISCH, SLC4A2, RGS14, SAPCD2, SPTBN1, RHPN2, NRP1, MLPH, TET3, DOT1L, TSHZ3, YLPM1, CDK6, ZEB2, COBLL1, SLC22A4, CRIM1, CD2AP, UBAP2, B4GALT1, SYMPK, BRI3, DIPK1A, SDK1, NRXN2, RNF10, ARHGAP31, FOXO1, BAZ2A, AIMP2, YWHAG, LASP1, EGFR, COL4A1, FBXO7, SLC25A17, PDE3A, BZW2, SIAH2, CELF2, AUTS2, HS3ST3B1, MED27, RUVBL1, SH2B3, KLF13, SUMO2, SOAT1, PRKD2, MORF4L1, SLC25A37, SMOX, VAPA, MEF2C, CBFA2T3, PITPNB, CHSY1, TPM2, CPEB4, ITCH, DLG1, TBC1D10B, NAV2, SIK3, DDR2, SRGAP1, FTO, PTPRJ, IGF1R, BAG3, RERE, ANK1, BCL11B, LARP4B, IGF2BP3, GNG7, CAV1, TFEB, TNS3, UHRF1, PLEC, GNB5, ASAP1, UBE2E3, PTPN2, EXT1, PRDM6, CHD7, TRAF4, ZRANB1, TMEM60, ARID3A, DPM1, KLF7, TNIP2, QSOX1, GSTO1, HK1, AFAP1, NR3C1, DGKZ, KITLG, MTF1, IP6K1, POU2F2, MAP4K4, BCL2, MST1R, CAVIN1, PPP1R15A, ADGRG6, RAB11B, PBX3, ANP32B, USP3, NINJ1, EPB41L2, RNF126, ADH5, GXYLT1, APLP2, TOM1, PAFAH1B1, MAEA, BCL9L, FAM13A, JAZF1, SLC7A5, USP7, TSKU, CLMP, DNAJC5, G3BP1, MGAT1, BRK1, GAB2, ST6GAL1, TAOK1, STK10, TNRC6A, AZIN1, ZBTB17, FYN, CCDC12, NUTF2, KCNH2, TGFBR1, KCTD10, SULF2, TCF3, MBNL1, ELL, RBMS1, COX19, NPRL3, IL21R, PFN1, ADCY3, CPED1, MAN2B1, ADD3, SERTAD3, TRIM35, STK24, HBS1L, PLAU, RBM4B, SPTY2D1, EPS15L1, PIEZO1, PRMT2IP, CYP26B1, UBE2L3, NIBAN1, R3HDM4, ACVR2B, BPTF, RCN3, NEK6, NIBAN2, PPP4C, ACSL4, OLFM1, SLC7A1, NCOA6, UBE2H, MED9, GNA12, FHL2, RHCG, ZNF460, DYRK1A, MYH9, TMEM131L, CSNK1G2, NCOA4, SYT7, IKZF1, BMP7, SREBF1, PDE4D, ZBTB38, ZMYND8, RRP1B, SLC15A4, WNT7B, CNN3, CNOT1, RASSF3, GPAT3, AOPEP, SH3BP4, AKT1, RNF149, SPRED2, GBF1, TCF4, PCMTD1, PPRC1, EIF3A, SEPTIN9, RHBDF1, EFNA5, JMJD1C, LRPAP1, AHRR, P4HA2, NXN, DCAF5, RBM14-RBM4, FADS2, ILRUN, UBE2O, IGF2BP1, PXYLP1, ATP4A, RXRA, TNFAIP8, ARHGEF12, USP22, IGF2BP2, ZNF462, NUCKS1, SLC22A3, CABLES1, CUX1, STRN, KCNK5, ARHGAP42, DIP2B, FXR2, SF1, MYBL2, TKT, CTBP1, CNNM3, PTK2B, BACH1, PGS1, SIAH1, PUF60, BRD4, GALNT2, KDM4B, ZFPM1, CHORDC1, SREBF2, SBNO2, RBM25, PPP6R1, GDI2, FOXK1, CD151, PTMS, MAP3K1, EPN2, CXXC5, MLF2, ZMIZ1, STAT5B, SSBP4, VAV2, RETREG3, NFIC, ATXN10, ZBTB7A, HDAC7, TGFBI, SHC2, TPM1, NQO1, ABCA1, INPP4B, PFKP, NFKBIA, ACTN2, ITPRIP, XYLT1, SLC12A7, ITPR1, MTRF1L, NFE2L2, WWP2, CMIP, GPBP1L1, CTPS1, FBXL20, ST3GAL1, PUM1, YES1, PLEKHB2, ELL2, AKAP12, TNRC6C, HELZ2, SCARB2, PCDH1, SLC2A1, CUL4A, UBASH3B, MEF2D, SSBP3, LDLR, FGFR2, CAPZB, DOCK9, ZFAND2A, DIAPH1, CUL3, ERAP1, MDM2, MTMR3, MCL1, DAPP1, LCOR, KMT2E, ZC3HAV1, ABCA5, RUNX1, TSPAN14, CENPO, NCAM1, MDM4, IQCJ-SCHIP1, RAB10, RPS6KA3, AFF1, MARCHF7, PARP12, GPCPD1, TASOR2, ARID1B, PPP1CB, DENND3, PKP1, PXN, HNRNPAB, IGF2R, WDR26, TPRA1, LIN7C, TLE3, HIP1R, SKI, BAIAP2, ZCCHC2, CNPY3, FKBP5, PSD3, HSPA4, KLF9, NUP153, FNDC3B, PLXND1, PTK2, VGLL4, CKAP5, INPP5E, SMAD3, BACH2, ERCC6L2, GRB10, CRTC3, TNRC6B, TRAF3, FOSL2, SNX13, AXL, LRP1, MICAL3, STAT3, GPRIN3, SBF2, NHERF1, MIDN, GSE1, NCOA2, BCL2L1, MX2, LTK, THSD7A, PAK2, ZNF638, TET2, EPAS1, TTC22, BCR, MET, TUBB1, LAMB1, ZNF423, ZFHX3, VPS37C, ACAP2, AKAP13, BRD3, RPN1, SERTAD2, LCORL, GATAD2A, FOXO3, SPINT2, SMURF2, RPL13, MADD, TOX3, PIK3CA, FEM1B, PARVA, TRA2B, LHX2, MCF2L, AKAP8L, TRAK1, BRF1, MACF1, CD47, HOXA11, FLNB, RAF1, ATAD2B, CDC42SE2, CYCS, CLSTN1, ORC4, GLIS3, MAT2A, PARP1, PDCD6IP, SH2D3C, ANKRD52, DNM2, RNF130, FGFR1OP2, ACTN1, TRIM71, PER2, PDE8A, CTBP2, MSL2

Column: media-2.tsv--UPSTREAM_GENE_ID
Genes (11): TRIM28, COL7A1, RSBN1L, CYP24A1, HSPB1, IL11, HLX, HS3ST6, C20orf204, LMNA, KLF12

Column: media-2.tsv--DOWNSTREAM_GENE_ID
Genes (14): CHMP2A, SOX18, FOXA1, TMEM60, TMEM190, KLF6, PLEC, SEMA4A, DLX5, YWHAG, MSRB1, PLXNA1, BARX1, UQCRC1

Column: media-2.tsv--SNP_GENE_IDS
Genes (508): ITPR1, TNRC6C, PBX3, IGF2BP3, PPP6R1, BRD4, MDM2, MARCHF7, ZMYND8, SH3BP4, MCF2L, SIAH2, ADGRG6, FBXO7, AZIN1, ADD3, CRIM1, TPM1, FKBP5, TRAF4, CENPO, BCL9L, CBFA2T3, RNF126, NHERF1, PLPP3, SSBP3, SLC12A7, MACO1, STAT3, RETREG3, PARP12, RGS14, VAV2, PGS1, KLF7, TNRC6A, NRP1, ARID1B, LFNG, PXN, NUTF2, YES1, ORC4, PSD3, NFIC, RPN1, LHX2, RBM14-RBM4, NQO1, MAT2A, CRTC3, GPAT3, EFNA5, STK10, UBE2H, SPATS2L, PARP1, KCNK5, DIAPH1, HNRNPAB, EXT1, PLXND1, KLF9, CREB1, SLC7A1, RHBDF1, TFEB, R3HDM4, CRTC1, MGAT1, TRPS1, TET3, IGF1R, SUMO2, CAV1, TSHZ3, GXYLT1, PER2, GLIS3, COBLL1, CXXC5, RXRA, LCORL, IQCJ-SCHIP1, BCR, SEC31A, HDAC7, BCL2L1, PIK3CA, NFKBIA, CD2AP, AKAP8L, ZC3HAV1, FBRSL1, ASAP1, CCDC12, LRPAP1, HSPA4, ARID3A, GDI2, DYRK1A, DOT1L, DNAJC5, TRAK1, AKAP13, RAI1, LTK, SPINT2, GPRIN3, TPRA1, CNPY3, STAT5B, RPL13, PTPN2, NISCH, AKT1, NAV2, PRRC2C, AFF1, MED9, NCAM1, DLG1, AOPEP, ACAP2, STK24, SF1, TGFBI, MCMBP, TRAF3, MAN2B1, BPTF, LIN7C, PPRC1, ZNF460, MSL2, CYCS, GNB5, ATP4A, PAK2, G3BP1, IGF2BP2, YWHAG, ACVR2A, GAB2, SNX13, KDM4B, CYP26B1, HIP1R, STK25, PRMT2IP, PTK2, PKP1, BRD3, KCTD10, AFAP1, TMEM131L, SLC4A2, RNF149, FEM1B, DIP2B, SBF2, SLC44A2, PTK2B, AXL, ERGIC1, MAP4K4, SKI, GNA12, GPBP1L1, CSNK1G2, FGD5, CPED1, MST1R, MDM4, UHRF1, DDR2, TASOR2, ABCA5, SIAH1, ERCC6L2, PCMTD1, PIEZO1, MTPN, PDE3A, NCOA4, WWP2, EPAS1, ACVR2B, RHCG, MCL1, TRA2B, FGFR2, ST6GAL1, QSOX1, ACTN2, TUBB1, NFE2L2, CTBP2, LASP1, ELL2, CDC42SE2, TCF4, DPM1, RNF130, SLC2A1, MLPH, CUL3, SREBF2, GNAI2, BRF1, BRI3, FHL2, RHPN2, ST3GAL1, ARHGEF12, PDCD6IP, TNS3, VGLL4, ZFPM1, PTPRJ, KMT2E, EGFR, VAPA, P4HA2, NINJ1, SIK3, LARP4B, RAF1, FLNB, B4GALT1, OLFM1, BACH1, ZCCHC24, RASSF3, SCARB2, SOAT1, NXN, XYLT1, CNOT1, CD151, EIF3A, TMEM60, ANK1, IL21R, ACTN1, MTMR3, TEAD1, SOX5, BCL2, TTC22, PRKD2, CRY2, ADCY3, CPEB4, SYMPK, CHORDC1, PFN1, ARHGAP31, PLEKHB2, NADK, ANP32B, SPRED2, DIPK1A, MSI2, ZRANB1, POU2F2, CNN3, ZFHX3, FOXO1, SLC22A4, ZBTB17, PPP1CB, RUNX1, RAB1A, EPS15L1, LAMB1, TBC1D16, SULF2, CKAP5, GALNT2, KCNH2, NASP, DNM2, MIDN, MACF1, CTPS1, IGF2R, FBXL20, ICOSLG, TOM1, BAZ2A, FTO, TRIM35, GSE1, MAEA, PFKP, RCN3, MEF2C, CAPZB, TCF3, SERTAD3, CUX1, CTBP1, PXYLP1, SLC25A37, BAG3, ENTPD6, DOCK9, USP7, TET2, RAB11B, MEF2D, PLEC, TNIP2, ZBTB7A, LDLR, SSBP4, VPS37C, TKT, CNNM3, RUVBL1, TPM2, STRN, BZW2, BMP7, ILRUN, RPS6KA3, AUTS2, RBMS1, TRIM71, TSKU, GSTO1, TGFBR1, NRXN2, CDK6, TBC1D10B, PITX1, CHSY1, FYN, UBE2E3, BRK1, PAFAH1B1, SMAD3, LCOR, CABLES1, MTRF1L, LPP, SEPTIN9, MYH9, AIMP2, RRP1B, RAB10, KITLG, CMIP, SPTY2D1, ABCA1, PPP4C, FOXO3, SLC15A4, IGF2BP1, ATAD2B, TNFAIP8, ITCH, MORF4L1, NIBAN2, SMURF2, SBNO2, FXR2, BCL11B, ERAP1, ZNF462, CLMP, UBAP2, USP22, MX2, ATXN10, PDE8A, MYBL2, PUF60, YLPM1, ZNF638, PCDH1, THSD7A, DGKZ, RBM4B, SLC25A17, MTF1, PITPNB, FNDC3B, PTMS, ACSL4, RERE, PUM1, SH2B3, ZMIZ1, HELZ2, NPRL3, FADS2, ZNF423, MLF2, TLE3, DENND3, FOXK1, TMEM120B, MBNL1, JAK1, MIA2, PDE4D, ANKRD52, ITPRIP, FOSL2, SLC22A3, PAIP1, PACSIN2, CAVIN1, ARF1, COX19, AKAP12, CERT1, INPP5E, FADS3, HS3ST3B1, NUCKS1, GRB10, MAP3K1, PARVA, NCOA6, NR3C1, JMJD1C, SH2D3C, CD47, BACH2, HBS1L, WDR26, JAZF1, UBE2O, NIBAN1, ZBTB38, SREBF1, PLAU, UBASH3B, HK1, ZCCHC2, RNF10, PRDM6, SERTAD2, ZFAND2A, TNRC6B, MYO9B, SDK1, ANKRD11, FAM13A, ARHGAP42, SLC7A5, MED27, SRGAP1, NCOA2, TSPAN14, ADH5, INPP5A, TNFRSF1A, MET, LRP1, TAOK1, ELL, COL4A1, BAIAP2, PRELID3B, DCAF5, GBF1, WNT7B, EPN2, UBE2L3, GNG7, CHD7, GPCPD1, DAPP1, CELF2, USP3, IP6K1, CLSTN1, ZEB2, HOXA11, GFI1B, CUL4A, SYT7, SPTBN1, MYO10, FGFR1OP2, KIAA1614, APLP2, IKZF1, EPB41L2, MICAL3, INPP4B, NFIX, PPP1R15A, SAPCD2, NEK6, MADD, GATAD2A, TOX3, EEIG1, SHC2, SMOX, RBM25, NUP153
